Source: Rummagene, which extracts columns of genes from supplementary tables. Genes are given as human symbols even where the study used another organism, and not in the table's order.

Genes (203): HDAC5, SNX3, RYR3, MYO1D, PYGM, MAOA, H3C15, CRELD1, SLC27A1, TIMP2, STK16, HMGN1, H2BC26, SOX9, PLOD3, MYOT, KIF1B, IRAK1, LRP2, NR2E1, PIK3C2A, PRKCQ, FANCC, GIT1, S100A1, RAP1A, KEAP1, FLNC, UACA, SERPINE2, NCAM1, XPO1, EMD, TJP1, TP53BP2, KCNJ10, NCAN, MED6, SOX10, INPPL1, HSBP1, HTRA1, PLXNB1, TUBB2A, HSPA1A, DAXX, MITF, FGFR2, RHOJ, PMF1, TNS1, PLTP, TNFSF13, MBD3, FOXO4, GLI1, MT2A, EPHX1, NDRG1, CDK2AP1, PAX6, PPM1B, FURIN, LAMP2, GPR143, CST3, SYNJ2, PICK1, HSD17B6, HADHA, SDC4, DAB2, SNX1, ITGA2, EIF4E, SLC4A2, FOXG1, POLR2F, DNMT1, SNTA1, NUP155, NIPBL, H2AZ1, FABP5, TF, IL17RD, CAPN3, DNM2, GLI3, ZFP91, CSRP1, CALR, UHRF1, STAMBP, CYP1A1, NID2, DDR1, GSN, ANOS1, ENTR1, KTN1, NHERF1, TRIP10, DDX39A, HIP1, F3, LGALS3, YY1, EGFR, PRKCA, TIAL1, RND2, S100B, SEMA4D, MT1E, WDR62, PPARA, GNG5, TRPV6, FGFR3, ZFYVE16, UIMC1, SPP1, LZTS2, HNRNPAB, LRRC59, TNS3, BUB3, PPP6R1, HSP90B1, MYO9B, CCDC85B, NFASC, ASGR1, HMOX2, PTMS, MYLK, GJB6, DNMT3A, PFDN2, GAB1, MAN2A2, EZR, PFKP, HSPA2, FOLH1, NME2, NFKBIA, WIPF1, PSEN1, LRIG1, HSPA1B, DOCK7, SDC2, GJA1, MARCKSL1, ELMO1, ILF3, SHANK1, LDB3, RNF130, MAG, EDNRB, JAM3, CPT2, MYO6, CFTR, RHOG, PLD1, PHB1, NOTCH2, PIDD1, FLNB, CHUK, HMGN2, RBP1, PPP1R14A, RING1, TLN1, EMX2, IQGAP1, GPS2, BRCA1, HESX1, PHKA1, PTN, MCC, GSPT1, DYSF, STK36, MLH1, FNBP1, BCAR3, CTNNBL1, CTCF, ERBB3, DAB2IP, LFNG, CREBBP, TNIK, ID4, RNF41, PTMA
Column: msb0010-0743-sd6.txt--gene1
Caption: in 401 common DC pairs and 370 supporting physical interactions (Fig5A and Supplementary Dataset **D3**)  Supplementary Dataset D3

Genes (193): FLNB, STK16, PRKCQ, IQGAP1, GSN, ANOS1, DDX39A, FURIN, IGFBP2, RING1, SPP1, KTN1, IL17RD, MED6, CTCF, DAB2IP, ASGR1, TNFSF13, PSEN1, FOXG1, DAB2, MYLK, NDRG1, GJB1, GLI1, S100A1, BCAR3, FLNC, HSPA2, ERBB3, ACSL1, PMF1, SLC4A2, COL27A1, GNG5, KEAP1, PHB1, DOCK1, HTRA1, MAG, GSPT1, LZTS2, CYP1A1, PLOD3, NFASC, FABP5, INPPL1, S100B, C21orf91, MT1E, NOTCH2, SEMA4D, MARCKSL1, HMGN2, IRAK1, JAM3, FNBP1, EDNRB, CAPN2, CNTN2, CFTR, HSBP1, TF, ADAMTS4, SNX1, PLXNB1, CREBBP, AQP4, MLH1, FGFR3, KIF1B, CPT2, PRKCA, CBFB, GJB6, LAMP2, COL9A3, AGT, CAPN3, ACOX1, APOE, LGALS3, EMX2, LAMA4, GIT1, CCDC85B, ENTR1, STAMBP, HADHA, BRCA1, GPR143, DAXX, FANCC, NFKBIA, SDC4, ACTN1, POLR2F, PICK1, PPARA, MCC, NCAN, DNMT1, MYOT, MITF, FOXO4, AURKA, CHUK, GLI3, HESX1, FOLH1, ID4, BMPR1B, CD9, CALR, HMOX2, ACTG1, SOX10, LFNG, LRP2, GTF3C5, PPP1R14A, ABCG8, LDB3, ILF3, DDR1, DOCK7, BEST1, CRELD1, EZR, NCAM1, TLN1, EPHX1, DYSF, RHOJ, PAX6, EGFR, HSPA4L, CST3, NID2, BIN1, PLD1, FGFR2, CTNNBL1, PCSK6, RND2, BCL2L1, H2BC26, ELMO1, MT2A, KCNJ10, CBX5, HSP90B1, MYO9B, HDAC5, PHKA1, ARHGAP5, SYNJ2, HFE, HMGN1, RNF130, GPS2, GJA1, HIP1, COL4A5, PIDD1, PYGM, CLCN7, NUP155, LRRC59, BUB3, CFAP53, CHORDC1, HSD17B6, H2AZ1, HSPA1B, CLIC4, CDK2AP1, GAB1, DNM2, PFKP, EIF4E, HNRNPAB, MBD3, DNMT3A, HSPA1A, PTN, F3, TNS1, CSRP1, MAN2A2, SDC2, CBR1, DDX23
Column: msb0010-0743-sd6.txt--gene2
Caption: in 401 common DC pairs and 370 supporting physical interactions (Fig5A and Supplementary Dataset **D3**)  Supplementary Dataset D3

Genes (9): SASH1, BIN1, PSEN1, APOE, RELN, GAB2, PICALM, ABCA7, TTLL7
Column: msb0010-0743.nxml--Gene
Caption: to associate with AD based on genome-wide association studies (GWAS) catalog (Hindorff et al, **2**)  Highlighting well-confirmed genetic causes of AD in the DC network pertaining to AD. We tested replication of published genetic associations to AD in the HBTRC samples and reported the odds ratio (OR), effect allele, and association P-values adjusted for age and gender in Supplementary Table S2APOEPSEN1PICALMGAB2RELNSASH1TTLL7BIN1ABCA7

Paper: PMC4299500
